Paper: PMC10767390
Source: Rummagene, which extracts columns of genes from supplementary tables. Genes are given as human symbols even where the study used another organism, and not in the table's order.

Column: main.nxml--Study_group
Genes (7): IFITM3, IL6, TMPRSS2, IFNL3, ACE, VDR, ACE2
